Paper: PMC8261504 (part 73 of 183)
Source: Rummagene, which extracts columns of genes from supplementary tables. Genes are given as human symbols even where the study used another organism, and not in the table's order.

Column: ADVS-8-2101458-s013.xlsx-S_Table_8_3_GSE21032-Unnamed_257
Caption: Supporting Table 8.3  Click here for additional data file
Genes (277): ABCB1, ABCF2, ABCG1, ACAD8, ACAT2, ACBD5, ACOT13, ACY1, ADAMTS5, ADM, ALOX5AP, ANXA1, APOF, ARFGAP2, ARHGAP28, ARL3, ARL4A, ARMC10, ARRDC2, ARSJ, ASB1, ASB7, ATP1A3, AVPR1A, B4GALT4, BARD1, BOLA1, BTG3, BTNL9, C15orf40, C1QA, C1R, C21orf58, CA1, CABLES1, CAP2, CAPRIN1, CAPRIN2, CCL19, CCND1, CCNE2, CD74, CDC27, CDH11, CDKL3, CEACAM7, CENPA, CEP68, CFAP251, CHRM5, CHRNA2, CHST11, CKAP5, CMC2, CNNM1, COPE, COX20, CS, CTBP2, CXCL2, CYP2E1, DAP, DAPK3, DAPP1, DEFB126, DGCR2, DHX9, DIO3, DIS3L, DISP1, DLGAP5, DLST, DNAI4, DNAJB11, DNAJC1, DNMT1, DNTTIP1, DPYSL2, DTL, DZIP3, EDN2, EFNB1, EFTUD2, EGFR, EIF1AX, EIF4EBP2, ELOVL7, EML4, ENOPH1, ENTREP1, EOGT, EOMES, ESS2, ETFDH, ETFRF1, EXPH5, FAM168B, FAM174B, FAR1, FARP2, FBXL16, FNDC3A, FOXM1, FRAT2, GALE, GALNT2, GART, GINS1, GLCCI1, GLIPR2, GLIS2, GM2A, GNG12, GNGT1, GPC4, GSAP, HDDC2, HDHD5, HERC6, HIVEP2, HMMR, HNF1B, HOXA5, HSPA4, IER5L, IFT70A, IFT74, IGFBP6, IGSF3, IL10RB, IL18, IL5RA, IMPDH1, ING1, IRF9, ISM2, ITGA6, KBTBD7, KCNH6, KCNJ15, KDM6B, KIF11, KIF2A, KLHL7, LAMB2, LBH, LDHC, LGMN, LIF, LMAN2L, LMTK2, LRRC8A, LYPD3, LYPD6, MAP2K4, MCL1, MCM2, MDH2, MED15, MEPCE, MESP1, MFN2, MRPL4, MTHFD2, MUC3B, NCF2, NDRG2, NDUFB6, NECTIN1, NMU, NOC2L, NPFFR1, NPTX2, NPY1R, NR4A3, NT5E, NTF3, NXPH3, OAS2, OLFM1, OR2G6, OR52N2, ORC2, ORC6, PAEP, PAG1, PCLAF, PDCD1, PDE11A, PDE5A, PDE8A, PDK4, PDLIM2, PEX7, PGRMC2, PIK3CD, PITX2, PKMYT1, PLPP1, PLXNA3, PNPLA4, POSTN, PRMT5, PRPF4, PTMA, PTPRF, PXN, RAF1, RAPH1, RB1, RCBTB1, RGS16, RIPK3, RPAP3, RPGR, RPRD1A, RPS25, SACK1G, SASH1, SDC4, SDHC, SEL1L, SGK3, SIRT4, SKAP1, SLC14A2, SLC26A6, SLC2A1, SLC38A2, SLC39A8, SLC5A3, SMAD3, SMG5, SMIM8, SMURF2, SNX17, SOCS1, SPAG6, SRSF1, STARD3, STK4, STXBP2, SUPT7L, SYBU, SYCP1, TACSTD2, TBC1D1, TCF3, TCIRG1, TES, TFF1, TIMCC, TLE3, TMEM132E, TMEM135, TMEM238, TMEM50B, TNFRSF19, TNPO2, TPCN2, TPM1, TRIM37, TSPAN15, UBALD2, UBE2C, UBE3C, UGT8, UNG, UPF3A, VAT1L, ZBTB38, ZEB2, ZNF154, ZNF226, ZNF292, ZNF302, ZNF716

Column: ADVS-8-2101458-s013.xlsx-S_Table_8_3_GSE21032-Unnamed_258
Caption: Supporting Table 8.3  Click here for additional data file
Genes (279): ABCC9, ACSL5, ADAM9, ADCY7, ADIPOR2, AEBP1, AKR1C1, ALKBH1, ARHGAP26, ARHGDIB, ASB4, ATF5, ATG10, AVL9, AVPR1B, AWAT2, BCAR3, BDNF, BLVRB, BTBD2, C1orf116, C4BPA, C5orf34, CALCRL, CALHM2, CAMK4, CANX, CAPN2, CCSER2, CCT4, CD47, CD48, CDC20, CDC34, CDKN2C, CEBPB, CEBPZ, CELF2, CENPI, CEP55, CFDP1, CHAF1A, CHRM1, CKLF, CLEC2B, CLINT1, CNDP2, COG6, COL10A1, COL5A1, COX7A2, CRB3, CRIM1, CSNK1A1, CTTN, CXCL3, CXCR5, CYB5R1, CYP2E1, CYP3A5, DBN1, DDAH1, DLK1, DNAJB1, DNAJC2, DOCK7, DOCK8, DOK7, DTL, DUSP4, DUSP6, ECM2, EDNRA, EEF1B2, EMID1, ETFRF1, EWSR1, EXOSC8, EZR, FBXL18, FBXW2, FGF5, FKBP2, GAS6, GLB1, GLIS3, GLP1R, GNA11, GPN3, GSX2, HERC5, HLA-DPA1, HNRNPU, HRH1, HSD11B2, IDNK, IFITM1, IFRD1, IGFBPL1, IL2RG, IL5RA, IRS2, ISY1, JPH2, KCNJ15, KCNK1, KIF2C, KLF2, KLF7, LAMA3, LARP6, LIMD2, LPO, LXN, LY96, MAP4, MAPDA, MAPK7, MAPKAPK2, MAT2A, MATN2, MCAM, MDH1B, MIGA1, MOCS1, MON2, MPZL1, MRPS18A, MRPS18B, MRPS23, MSMO1, MUC20, MYLK, MYPN, NCOA1, NCOR2, NECTIN4, NES, NFATC1, NFATC2IP, NIFK, NIPA2, NOLC1, NOSIP, NR3C1, NRDE2, NSFL1C, NTF4, NTMT1, NTN4, NUCKS1, NUDCD1, NUP93, OGDH, OLFM1, OR2A25, OR52E6, ORC2, P4HB, PAK1, PAQR8, PCDH7, PCGF3, PDE1A, PDE5A, PDIA4, PDK3, PDP1, PDSS1, PELI2, PFN1, PLCH1, PLET1, PLIN2, PLK4, POLE2, PPM1B, PPP2R1B, PRDX2, PRELP, PREP, PRKCB, PRSS23, PRXL2A, PSTPIP1, PTPRK, RAB3IP, RALB, RAMP2, RASSF4, RBBP4, RBM10, RBM14, RCC1, RCN2, RETREG1, RFX3, RHBDL3, RNF145, RSAD1, RSRC2, RYBP, S100P, SDC2, SDHC, SEC23B, SELL, SERPINE2, SESN1, SET, SETD1A, SIAH2, SIRPA, SLAMF8, SLC13A4, SLC25A13, SLC25A5, SLC31A1, SLC37A2, SLC37A3, SLC3A2, SLC7A10, SLFN5, SMC5, SMN1, SNRPD1, SPINT1, SPOCK1, SRGAP1, SRGAP3, SRP19, SRPK1, SRPRB, SWAP70, SYNGR1, TCF19, TEAD4, TJP1, TLR10, TM7SF3, TMA16, TMEFF1, TMEM248, TMEM256, TMEM43, TMEM50B, TNFRSF21, TNFSF9, TNIP2, TRAP1, TRIM32, TSPAN15, TSPAN3, TUSC3, TWF2, UBA52, UBC, UBE2G1, UBE2QL1, UBL7, UBXN1, UQCC2, USO1, VDAC1, VPS26C, VSIG2, VTI1B, WDHD1, WDR4, YWHAQ, ZBBX, ZC3HAV1, ZCCHC24, ZMPSTE24, ZMYM2, ZMYND12, ZNF155, ZNF764, ZSWIM8

Column: ADVS-8-2101458-s013.xlsx-S_Table_8_3_GSE21032-Unnamed_259
Caption: Supporting Table 8.3  Click here for additional data file
Genes (277): AARS1, ABCC2, ABCC5, ABCC8, ACAD10, ACOT1, ACP1, ACSL6, ACTB, ADH5, AIP, ALDH1A1, ANGPT4, ANKRD28, ANP32A, ANXA9, AP1M2, ARAP1, ARHGAP36, ARHGEF18, ARIH1, ARNT2, ASB2, ATP5MJ, BANF1, BASP1, BHLHE40, BMP1, BMP2, BMP4, BMPR1A, BTG1, BUB1, BUB1B, C7orf57, CALU, CAMK2A, CAPZA1, CARHSP1, CBL, CCDC125, CCL26, CCND2, CD163, CD200, CD48, CDC42, CDCA5, CDK5R1, CEBPD, CEP135, CEP55, CEP57, CES1, CFH, CHN1, CLDN7, CLIC3, CMC2, CPNE6, CREM, CRIPTO, CRMP1, CSN3, CSNK1E, CX3CR1, CYFIP2, DAPK1, DDRGK1, DDX49, DECR1, DPYSL3, DSC1, DUSP1, DUSP26, DUT, DYRK1A, EFNA4, EGF, ELOC, EMP3, EPS8L1, ERCC5, F2R, FBXO38, FBXO8, FBXO9, FCHSD2, FDX1, FGFR4, FKBP9, FMR1, FOXC2, FPR1, FSTL1, FXYD4, FZR1, GBE1, GGH, GJA4, GNG4, GPSM2, GPX7, HAPLN1, HILPDA, HINT1, HLA-DMA, HMGB1, HOXC6, HRG, HSBP1, HSP90AA1, HTR6, IER3, IFNGR2, IL11, IL17RA, IL24, IMPDH2, INPP5K, INTS1, IQSEC1, ISG15, ITPR1, ITPRID2, KCNS3, KCNT1, KIAA0040, KIAA0232, LAMC2, LAMP2, LCP1, LETM1, LRATD1, MAFF, MAGED1, MARCKSL1, MBLAC2, MCAM, MCM5, MCRIP2, MEA1, MEF2C, METRNL, MFSD11, MKI67, MLH1, MMP3, MRPL12, MSH6, MYCN, MYO10, NCOA1, NDP, NF1, NFYA, NHSL3, NPRL3, NR3C1, NRGN, OCEL1, ODF2, OR1L6, OR52N5, OSBPL5, OSM, OTC, P2RY12, P4HA1, PADI3, PAX2, PCBP2, PDE4D, PDLIM5, PDLIM7, PEX3, PFKL, PHF10, PIGZ, PIK3C2B, PKP2, PLD3, PLK2, PLK4, PML, PODXL2, POLE2, PPP2R2C, PPY, PRKAG1, PRKCA, PRKCH, PRKCQ, PRPF4, PTCD2, PTCD3, PTF1A, PTGFR, PTPN6, PXMP2, QTMAN, RBBP7, RBX1, RCC1L, RDX, RFC5, RGP1, RGS17, RIN2, RNASEH2A, RPA3, S100A1, S100A6, S1PR2, SACK1D, SC5D, SCAI, SCARA3, SCARF2, SCGB1D1, SCNN1A, SCYL3, SEMA3C, SESN3, SETD4, SFSWAP, SGMS1, SGPP1, SH3BP4, SLC17A6, SLC2A9, SLC30A4, SMG8, SOAT1, SOCS5, SPARCL1, SPATA13, SPINT2, SRA1, SRF, SRGAP1, SRPK2, SSTR2, STX10, SYK, SYNGR3, TACC1, TAMM41, TBCE, TCAF1, TCF7L1, TJP3, TM6SF1, TMEM45A, TMPO, TMPRSS6, TNFRSF9, TRPC1, TSC22D3, TSEN15, TTC22, TYR, TYROBP, UBAP2L, UBE2C, UBE2D1, UBE2I, USP3, USP32, UTP3, VPS50, WSB2, YY1, ZBTB20, ZDHHC11, ZDHHC17, ZNF157

Column: ADVS-8-2101458-s013.xlsx-S_Table_8_3_GSE21032-Unnamed_260
Caption: Supporting Table 8.3  Click here for additional data file
Genes (279): AASS, ABCB4, ABCB7, ABI3BP, ACSF2, ACVR1C, AHRR, ALX3, ANAPC13, ANAPC5, ANXA5, AP1M2, ARFGEF3, ARHGAP25, ARHGEF18, ATP6V0E1, AURKA, AVPR2, BBX, BCAP29, BCAR3, BEGAIN, BHLHE40, BIRC5, BUB1, C1QL2, C1orf50, CA12, CAPZA2, CAT, CAVIN3, CBX3, CCDC125, CCDC136, CDC34, CDK2AP1, CENPK, CHAF1B, CHGA, CHRNA3, CHRNE, CHST11, CLHC1, COPZ1, COX7B, COXFA4L3, CPAP, CSTB, CTBP1, CTSL, CUEDC1, CUL2, CXCL1, CYBA, CYLD, CYP7B1, DBN1, DCBLD2, DDX42, DESI1, DNTTIP1, DSCC1, EDNRA, EDNRB, EGFL6, EIF4G3, ELFN1, EPCAM, ERAP1, ERO1A, ERP29, ETNK1, EWSR1, EXTL2, FABP7, FBLN5, FGD6, FIGN, FKBP1A, FOXD1, FOXF1, FOXN2, FYN, FZD1, GADD45B, GALNT10, GALNT2, GBP2, GDF15, GGA3, GIPC2, GLUD1, GPHRB, HAVCR2, HDC, HEY1, HIBCH, HOGA1, HOXB1, HPSE, IDS, IFI16, IL6ST, IMPDH2, INTS10, IPO4, IPO7, IQGAP2, IST1, ITGB3BP, ITPK1, KIF9, KLHL29, KMT2C, KNTC1, KRR1, KTN1, L1CAM, LAMB3, LANCL1, LIN37, LPAR3, LTB4R, MAPRE2, MARCKSL1, MAZ, MCM7, MCMBP, MEF2C, MOCS2, MPRIP, MRE11, MRPL3, MRPL4, MUC4, MYO15B, MYO5C, MYRF, NAA20, NADK2, NCAPD2, NDFIP2, NEURL3, NIPAL2, NKG7, NOG, NOMO1, NOPCHAP1, NR4A1, NRP1, NTS, ODR4, OR2J3, OR5C1, OSMR, P2RY2, PABPC1L, PARP4, PARVB, PBX1, PCSK9, PDE2A, PDGFA, PDPK1, PDXK, PF4V1, PHYHIP, PMAIP1, POLD3, PPM1K, PRPS1, PRR11, PRR23E, PSENEN, PSMB2, PTAFR, PTCD2, PTH1R, PTPRCAP, PXMP2, PYCARD, RAB14, RAB9A, RABAC1, RAD23B, RAP2B, RBL1, RBPJ, RELA, REPIN1, RFC4, RHOQ, RHPN1, RIT1, RNF19A, RRAS, RRP9, SAMHD1, SCARF2, SEMA6C, SEPHS1, SERPINH1, SH3BGR, SH3KBP1, SHMT2, SIRT2, SLC15A2, SLC17A7, SLC26A11, SLC26A4, SLC26A9, SLC2A1, SLC38A1, SLC52A2, SLIT1, SLPI, SMARCC2, SMARCD3, SMC1A, SMC4, SMOX, SP2, SPCS3, SPOCD1, SPP1, SQSTM1, SRSF2, STARD5, STC2, STEAP2, STK17B, STK4, SULT6B1, SYNE2, TBC1D19, TBXA2R, TCF4, TCL1A, TCTN1, TFAP2A, TGIF1, THOC2, TIGAR, TIMELESS, TLN1, TMC4, TMC5, TMCO2, TMEM171, TMEM47, TNIP2, TNPO3, TOM1, TOP2A, TOX3, TPSD1, TRIM62, TSN, TSPAN13, TSPYL2, TSR1, TUFT1, UBE2E1, UBE2N, UBE3A, UBR2, UPK2, USP31, UTS2, VCAN, VPS16, WEE1, XPOT, ZDHHC20, ZFAND2A, ZNF175, ZNF367, ZNF395, ZSWIM6

Column: ADVS-8-2101458-s013.xlsx-S_Table_8_3_GSE21032-Unnamed_261
Caption: Supporting Table 8.3  Click here for additional data file
Genes (272): ABCB9, ABCC11, ACADM, ACSL4, ADAMTS4, ADAMTSL5, ADH5, ADM, AEBP1, ALDOB, ANGPT1, AQP5, ATP5MC1, ATP5MC2, B3GNT2, BAK1, BASP1, BMP7, C19orf25, C1S, CALCOCO1, CAMK2B, CAND2, CAPN15, CASP1, CCN2, CD80, CDC14A, CDC20, CDC42EP4, CDV3, CEBPA, CEBPD, CEMIP, CEP57, CFAP299, CHCHD5, CHN2, CLN8, CLSPN, CNOT7, COL9A3, COPS5, CRX, CSE1L, CTBS, CYSRT1, DCPS, DEPDC1B, DIPK2A, DTX3L, ECI1, EIF2AK4, EML1, EPS8, ERAP1, ERFE, FAM131B, FAM217B, FAM241A, FAM91A1, FANCI, FERMT2, FGFBP2, FKBP4, FLT4, FOXL1, FZD7, GART, GDPD3, GH2, GJB2, GLDC, GLRX, GM2A, GPATCH2, GPATCH4, GRIK4, GTF2H3, GZMK, HBEGF, HLA-DMB, HNRNPA2B1, HOOK1, HOXB7, HSD17B4, HSPE1, ID2, IFRD1, IFT88, IGFLR1, IKZF1, IL12B, IRF2, JAG2, JUP, KAZALD1, KCNQ4, KCNS1, KLC1, KLHL9, KLK2, KPNA2, KPNB1, KRI1, KRT14, KRT72, KRTAP2-2, LAMB2, LAMC1, LAT2, LHFPL2, LIN28B, LNX1, LOC728392, LPCAT1, LRRC15, MAD2L1, MAL, MAP4K4, MAPK12, MCM2, MDK, MFAP3L, MFRP, MINDY1, MMD, MNDA, MPP3, MR1, MRPL58, MRPS12, MRPS34, MSRB2, MSX2, MT1A, MYL12B, MYO5C, N4BP2L2, NAPSA, NCAPD2, NDUFA1, NDUFAF1, NDUFV2, NEMP1, NEU1, NFKBIZ, NIBAN1, NNT, NR3C2, NRG4, NSD2, NUMA1, NUP62, OAS3, OASL, OBSL1, ODC1, OR1K1, OR2B3, OSCP1, OTUD7B, PARD6G, PARP12, PDE3A, PDE4B, PDGFB, PDLIM1, PDRG1, PEX3, PFN2, PHACTR3, PHGDH, PHLDB2, PHLPP1, PHYH, PKD2, PLAUR, PLEKHA5, PLK1, PLK5, POLD4, POLR3G, PPFIA3, PREP, PRMT6, PRNP, PSMA3, PSMB4, PSMB8, PTP4A2, PTPN12, PUF60, RAB11FIP3, RAB13, RALBP1, RBCK1, RBL2, RBPMS, RHOB, RIPK2, RMND1, RNF19B, RNF4, RNF5, ROBO1, RPL3, RPS21, RRAGD, RUNX3, RYBP, S100A2, S100A9, S100P, SCHIP1, SCUBE1, SERINC1, SERPINB2, SETDB1, SETDB2, SHROOM3, SIX2, SLC17A6, SLC25A12, SLC25A51, SLC35E3, SLC4A3, SLC8B1, SLK, SPART, SPTB, SPTBN1, SRGAP3, SRSF5, ST18, STX12, SYNPO2L, TAF9B, TAOK3, TBX18, TBX21, TENT5B, TFDP1, TG, TGFA, TGFBR2, TIMM9, TLR6, TM9SF3, TM9SF4, TRIM25, TRPS1, TSPAN9, TST, TTC13, UNC5CL, URI1, USP1, UTP11, VCL, VDAC1, VKORC1, VWDE, WEE1, WFS1, WNT5A, ZBED1, ZNF180, ZNF282, ZNF511, ZNF780B, ZNF827

Column: ADVS-8-2101458-s013.xlsx-S_Table_8_3_GSE21032-Unnamed_262
Caption: Supporting Table 8.3  Click here for additional data file
Genes (269): ABAT, ACADS, ACO1, ACTG1, ADAMTS6, ADAR, ADGRG1, AKAP9, APBA3, ARFGAP3, ARNT2, ASL, ASNSD1, ATP1B1, ATP1B3, AVEN, AZGP1, BAIAP2L1, BASP1, BCAS2, BCL9L, BICD1, BNIP2, C9orf152, CAMK2D, CASP2, CASP3, CASP4, CCDC85B, CCND1, CCNE1, CCNG1, CCSER2, CD55, CD79B, CDH11, CEBPZ, CENPQ, CEPT1, CHPT1, CHRNB1, CLASP1, CLCA1, CLCA2, CLCN3, CLDN6, CNTRL, COL25A1, COL8A2, COX5A, CRIM1, CSDE1, CSF1, CSF1R, CXCL12, CXCR4, CYBC1, DDRGK1, DEF6, DGAT2, DLG5, DNAJB14, DNAJC19, DOCK8, DOCK9, DRC8, DVL1, E2F3, EARS2, EDN2, EFEMP1, EIF5B, ENKD1, EPB41L3, ERG, ETFB, EXT1, F11, FADD, FAM163B, FAM89A, FCHSD2, FGFR1OP2, FH, FLYWCH1, GADD45B, GATA6, GHR, GNAI3, GNE, GNG12, GPC1, GPHN, GPR135, GSTO1, H2AX, HAGH, HDAC11, HDAC3, HDLBP, HESX1, HIBADH, HMGB1, HMGB2, HNRNPAB, HOMER2, HSD17B10, HSPA14, IDH3A, IFNL3, IGF1, IGFBP4, IL4R, ITPRIP, JAG1, KAT8, KAZN, KCNC4, KCNMA1, KCNQ5, KHNYN, KLF10, KRTAP1-1, LCTL, LMNB1, LMX1A, LOC391322, LSP1, LZTFL1, MAGEA11, MAGEB6, MAT2A, MCEE, MCL1, MCMBP, MCOLN2, MED31, MEF2D, MID1, MLYCD, MMUT, MOB3B, MTDH, MTHFD1, MVP, MYBL1, MYRF, NDC80, NECAB1, NFIC, NFKB2, NMRK2, NONO, NPM2, NR4A1, NSMF, NUP107, NUP98, NUPR1, ODAD1, OGA, OR2A5, OR52N4, P2RY8, PANK3, PAPPA, PAQR3, PCDH8, PDE3B, PDGFC, PDIA4, PEX3, PHB1, PIGP, PIK3C2A, PIK3CA, PIK3R1, PLAG1, PMAIP1, PPIF, PPP1R12A, PPP4C, PRDM16, PRR3, PSMB5, PTCD2, PUM1, PXDN, RAC3, RAD51C, RALY, RAPGEF2, RAPGEF4, RBBP4, RBMS1, RBMXL1, RBPMS, RCAN1, REEP6, RFC5, RMC1, ROBO2, ROPN1L, RPL27, RPL3L, RPS15A, RPS6, RYBP, SAR1B, SAXO6, SCHIP1, SERINC1, SESN2, SGPP1, SLC18A2, SLC25A3, SLC2A12, SLC30A7, SLC35E4, SLC52A3, SMARCC1, SNRNP25, SOCS2, SPTBN5, SSH1, ST3GAL4, ST3GAL5, STEAP4, SYT2, SYTL1, TAX1BP1, TERT, TESC, THBS1, TIMM17B, TM9SF3, TMBIM4, TMCO1, TMEM216, TMEM223, TMSB15A, TNFRSF1B, TNNT1, TNNT2, TPI1, TRA2A, TRAF1, TRIM24, TSLP, TTC39A, TTC9, TTF2, TUBE1, TWF1, TXLNB, TXNL1, TYMS, UBE2B, UBE2G2, UPF3B, VCF2, WDR13, WDR91, XPO1, ZBTB7B, ZFP41, ZNF184, ZNF507, ZXDC

Column: ADVS-8-2101458-s013.xlsx-S_Table_8_3_GSE21032-Unnamed_263
Caption: Supporting Table 8.3  Click here for additional data file
Genes (269): AASDHPPT, ACAA2, ACAD11, ACOX2, ACRV1, ACTR10, ACVR2B, ADAMTS9, AGAP3, AKR1D1, ALDH18A1, ALDH9A1, AMZ2, ANKRD9, ANXA1, APLP1, ATG13, ATP5IF1, ATP6V0D1, ATP6V0E1, AURKB, BAHCC1, BBS7, BET1, BRI3BP, C9orf152, CABP7, CARMIL1, CASKIN2, CASP4, CASP7, CCND3, CDIN1, CDV3, CFAP251, CGRRF1, CHRNB1, CKAP2, CLMB, CNIH4, COL10A1, COL13A1, COL18A1, COXFA4L3, CRABP2, CREG1, CRTAM, CRTC3, CSN3, CSRP2, CST1, CTCF, CTPS1, CX3CL1, CYP2A13, DBI, DENND1C, DGKE, DMXL2, DNASE2B, DUSP1, DUSP2, EHD3, ELMO1, ELOVL5, EMC2, EPHA1, ETF1, EXOC4, FABP4, FAM151B, FAM174B, FASTKD1, FBXO11, FEN1, FILIP1, FN1, FOXN4, FRAS1, GAA, GART, GATA6, GBP1, GCLM, GCSH, GDPD5, GEMIN4, GHR, GOLGA7B, GPX5, GRK2, GSTM4, H2AZ2, HAUS5, HCCS, HEMK1, HES1, HILPDA, HIP1R, HMGB1, HMGN4, HOXA3, HSPA9, ID3, IDH3G, IFI44L, IFIT3, IFNL1, IGLL1, IL6, IMMT, INSR, ISLR, ISOC1, JRK, KCTD10, KIF14, KIF15, KLF9, KRTCAP2, LAMC2, LARP4, LCOR, LRRC46, LTB4R2, MACIR, MAFF, MARCKSL1, MAX, MBOAT2, MBTPS2, MED16, MGMT, MND1, MPZL2, MRPL13, MRPS18A, MT1F, MTHFD1L, MVP, MXRA8, NAGA, NAT8, NBPF14, NECTIN2, NFYA, NIPBL, NKRF, NOPCHAP1, NPIPB15, NPLOC4, NTF4, NUDT1, NUP62, NUP93, ODAD2, OR2A7, OSTF1, OVOL2, PDE1B, PDE6A, PDGFD, PER1, PGAP1, PHLDB2, PI3, PIAS1, PIK3C2B, PIK3CB, PKP1, PLA2G5, PLCE1, PLEK2, POFUT2, POLI, PPP1R16B, PPP2R5B, PRKCE, PRMT3, PROS1, PRSS2, PSMB6, PSMG1, PTGS2, PTH2R, R3HDM1, RANGAP1, RANGRF, RASA4, RB1, RBBP8, RFC2, RHOA, RNASE6, RNF128, ROCK1, RPL4, RPL6, RPS24, RPS27, SASH1, SASS6, SBF1, SCEL, SCG2, SERTAD2, SET, SFXN3, SIRT5, SLC27A4, SLC35F1, SLC44A2, SLIT2, SMOC1, SOX11, SP110, SPIB, SQSTM1, SRI, SRP19, SSBP1, SST, STAT5A, STEAP1, STX16, SYN3, TAF4B, TBC1D9, TCP1, TGFB3, TGFBR2, TLR1, TM4SF1, TM7SF2, TMCC2, TMEM135, TMEM156, TNFAIP3, TNFRSF19, TNFSF13, TNPO1, TNS3, TOMM70, TPX2, TRA2A, TRAP1, TRIM54, TRIT1, TUBB4B, TWSG1, TXNDC9, UGCG, UPK2, UQCRC1, USP46, VAMP4, VAPB, WNT3A, XDH, XIAP, YAP1, YTHDC2, YWHAE, YWHAG, ZFTA, ZNF117, ZNF189, ZNF2, ZNF385A

Column: ADVS-8-2101458-s013.xlsx-S_Table_8_3_GSE21032-Unnamed_264
Caption: Supporting Table 8.3  Click here for additional data file
Genes (270): ABCC8, ABLIM3, ACAA2, ACADSB, ACADVL, ACKR3, ACOX1, ACOX3, ADAMDEC1, ADH6, AGMO, AKIRIN1, ALDH3A2, ANKRD55, ARHGAP11A, ARHGAP29, ARHGEF1, ATP5MF, B3GALT5, B4GALT1, BCL2L2, BID, BTRC, CALB2, CALCR, CALCRL, CALHM2, CAPZA2, CASP1, CASP8, CBX5, CCL28, CCNA2, CD46, CD55, CD69, CDCA7, CDK14, CDK16, CDK2, CDON, CFB, CHRNB2, CIDEA, CLCA2, CRIM1, CRYZ, CSNK2A1, CTR9, CTSS, CYBB, DDB2, DDR1, DDX41, DENND2B, DHRS1, DKK3, DMXL2, DNMT3A, DTX4, DUSP3, DUSP5, EBAG9, ECT2, EFTUD2, EGLN3, EGR2, EIF3A, ELOVL6, ENDOD1, ENO1, EPCAM, EPS8L2, EVC2, F3, FAM216A, FCER2, FEM1B, FGGY, FKBP11, FOXD3, FRY, FXN, G0S2, GBP2, GLUD1, GREB1, GSS, HCAR3, HCRTR1, HDAC2, HDAC9, HLA-DQA1, HMGB2, HMGN4, HPS1, HTATSF1, ICAM2, IFRD2, IL1B, IL1R1, IL6R, IQCF6, ITIH2, KCNK16, KDR, KIAA0232, KIF14, KRT13, KRT19, LANCL2, LIME1, LPXN, LRIG1, LRP1B, MACIR, MACO1, MAGEA9, MAP3K6, MAPK9, MAPRE2, MCM6, MED24, MIS18BP1, MMAA, MMD, MMP10, MOK, MRPS18B, MRPS28, MT1G, MTF1, MTR, MYBL2, MYCT1, MYL12A, MYO10, MYO1D, MYOF, MZF1, NCOA3, NDC80, NEFL, NEK6, NOLC1, NOSIP, NR3C1, NUP58, NUP62CL, NXT2, OR10H3, OR51T1, OR52E8, ORAI2, PAK1, PDE6G, PDP2, PF4, PGM2L1, PIK3C2G, PIK3CD, PITPNM2, PIWIL4, PKM, PLBD1, PPDPFL, PPP4R3B, PRC1, PRKAR2B, PRKCA, PRKG1, PRMT2IP, PRPF4, PSAT1, PSTPIP1, PTK2, PTP4A3, QKI, RABEPK, RABGAP1, RABGGTB, RAD51, RAPGEF5, RBM7, REG1A, RFC3, RGS1, RIBC1, RNF167, RNGTT, RPL29, RPL5, RPN1, RPS6KA1, RTP4, SAMSN1, SAP30, SARM1, SCML1, SDHB, SELENOW, SENP2, SEZ6, SHCBP1, SIAH2, SIL1, SLA, SLC12A9, SLC27A2, SLC28A1, SLC28A3, SLC34A2, SLC35F6, SLC39A10, SLC47A1, SLC6A8, SLFN5, SMIM23, SOS2, SPATA2L, SPATS2L, SPIN1, SPP1, SSTR1, STK25, STX3, SWAP70, TAF8, TEAD4, TERF2IP, THBS1, THBS2, TM2D1, TMED4, TMEM186, TMEM208, TNFRSF21, TPST1, TRAK2, TREM1, TRIB1, TRIP13, TUBB3, TUBGCP4, TUT1, TWIST1, TXNRD1, UBE2J1, UBE2K, UFSP2, USP32, UTRN, VDR, WDR3, WHR1, WLS, WWC1, WWOX, XKR8, YAF2, YWHAG, ZBED5, ZC3H12A, ZFP36, ZKSCAN8, ZMAT3, ZNF296, ZNF395, ZNF827, ZWILCH

Column: ADVS-8-2101458-s013.xlsx-S_Table_8_3_GSE21032-Unnamed_265
Caption: Supporting Table 8.3  Click here for additional data file
Genes (271): AATF, ABCA8, ABCF3, ADAMTS5, ADAP2, ADTRP, AGO2, ALDH6A1, ALMS1, ANKRD55, ANKS6, ANP32B, AP1AR, AP2S1, APIP, ARHGAP19, ARHGEF7, ARNT2, ARPC2, ATF6, ATN1, ATP11A, ATP13A2, ATP6V0E1, BLK, BMP4, BPNT1, BTC, BTF3, C11orf21, C19orf33, C3orf62, C5orf24, C7orf57, CALB1, CAMSAP1, CBR3, CCDC92, CD3D, CD93, CDC37L1, CDH11, CDK2, CDX1, CHRNB3, CHST11, COBL, COL14A1, COLGALT1, COX7A2, CPE, CPNE3, CRB3, CRCP, CRP, CTAG1A, CTSE, CXCL5, CYP27B1, CYP2A6, CYP2J2, CYP51A1, DCXR, DDX25, DDX60, DGKB, DLG5, DMXL1, DNAJC3, DNALI1, DNASE2, DSC2, DUSP3, ECM2, ECRG4, EEA1, EIF3B, EIF3F, EIF4E, ELN, ELOC, ELOVL7, ENKD1, EPHA2, FABP5, FAS, FAT4, FDX1, FHIP2A, FKBP5, FLRT2, FOXJ2, FSCN1, FXR1, FZD2, GJA1, GPNMB, GPR19, GRB7, GREB1, GTF2IRD2, GTSE1, HES1, HEXIM1, HIPK3, HMGA2, HOXA9, HOXB1, HOXD13, HPCAL1, IFI30, IFRD1, IFRD2, IFT172, IL13RA1, IL6ST, IL9R, INPP4B, IRAG2, KANSL3, KBTBD2, KIF22, KIF2C, KIF3C, KLHL41, KRT15, LAG3, LCOR, LEPROT, LIMD1, LOX, LRP10, LSR, MAD2L1, MAP3K12, MAP4K5, MB, MCOLN1, MFAP3L, MFN1, MIA, MLLT11, MMP11, MN1, MPHOSPH10, MRAS, MRPL12, MRS2, MS4A4A, MTHFD2, MYB, MYL6B, N4BP2L1, NAP1L1, NBL1, NCALD, NCOA2, NEK2, NINJ1, NMUR2, NR2E3, NUDT4, OARD1, OBSL1, OR51A4, OR9G1, ORC6, OSR1, PAK5, PC, PDE9A, PDHA1, PDK4, PDLIM1, PF4V1, PIK3C3, PIK3R1, PLD2, PLIN4, PMPCA, PNO1, POP5, PPM1E, PREB, PRF1, PRKAA2, PROM2, PRR11, PRR14L, PRRT2, PRUNE1, PTK2, PTK6, PTPRD, QSOX1, RAB38, RAB8B, RAMP1, RBBP4, RBM14, RFC4, RHOF, RHOQ, RPH3AL, RPL6, RPS6KA2, RRAS2, RRS1, RTN1, S1PR1, SACS, SAPCD1, SCRIB, SDC2, SEL1L3, SERPINE1, SH3BGR, SHB, SIAE, SIPA1L2, SKIC3, SLC12A6, SLC15A2, SLC1A3, SLC24A5, SLC25A51, SLC26A11, SLC2A6, SLC3A2, SOCS3, SORBS1, SRSF3, SSTR2, ST13, STMN1, STX1B, SULF1, SV2A, TAF15, TAGLN, TAP2, TBC1D22B, TCEAL9, TDRD12, TFAP2A, TIMP3, TMEM183A, TMEM217, TMEM238, TMEM8B, TNP1, TOM1L2, TRA2A, TRIM52, TRIM59, TTI1, ULBP1, VAV2, VCAN, VDAC1, VDAC3, VEZT, VPS45, WDR54, WNT4, XPO1, YBX3, ZBED2, ZNF200, ZNF688, ZNF695

Column: ADVS-8-2101458-s013.xlsx-S_Table_8_3_GSE21032-Unnamed_266
Caption: Supporting Table 8.3  Click here for additional data file
Genes (269): ACAT2, ACSL5, ACVR1, ADM, AJUBA, ALDH6A1, ALDOA, ALDOC, APCDD1, ARFGAP3, ARHGEF6, ATAD2B, ATP10A, ATPAF1, AURKA, BATF3, BCAT1, BCL2L1, BHLHA15, BKGD, BPNT2, BUB1, CALB2, CALD1, CAPN1, CCDC28B, CCDC85A, CCM2L, CCNF, CD48, CD53, CDADC1, CDC42, CDC42SE1, CDC45, CDON, CENPW, CES1, CETN1, CFD, CHCT1, CHRNB4, CILP2, CIRSR, CLYBL, COL6A3, COMMD4, CP, CPVL, CREB5, CUBN, CXCL2, CYP1B1, DDX49, DESI2, DHRS7B, DLAT, DLX3, DNAAF1, DPP3, DUT, DYM, DYNLT2B, EEF1AKMT3, EMP3, EPG5, EPS15L1, ERCC1, ESPL1, EVI5L, F13A1, FABP6, FAM32A, FBN2, FDPS, FETUB, FKBP3, FMNL3, FOSL2, FRY, FSTL3, GALNT3, GNG11, GPC4, GPR137B, GRM3, GTF2B, H2BC5, HDGFL3, HELT, HERC5, HLA-DMB, HNRNPA1, HNRNPH1, HNRNPU, IFFO2, IFNL2, IGF2R, IGFBP3, IGFBP6, IL17D, INSIG1, INSIG2, ITM2A, JMJD6, JUND, KATNIP, KCNK10, KCNN3, KCTD3, KDELR1, KRABD3, LAMP3, LANCL1, LEFTY2, LGI2, LSR, MAGED2, MANF, MBNL3, MDFIC, MFHAS1, MFNG, MICU1, MKRN1, MLLT11, MMRN2, MT2A, MTUS1, MX2, MYBL2, MYC, NAMPT, NFATC3, NGDN, NHP2, NKIRAS2, NLRC5, NOP56, NPHP1, NRSN1, NTF3, NUP155, NUSAP1, OCLN, OGFOD3, OGN, OLFM1, OR13J1, OR51A2, OSBP2, OTOP1, PAIP2B, PARK7, PAWR, PCBD2, PCNX3, PDE1B, PDGFD, PDGFRA, PGF, PHLPP1, PIK3CA, PIK3R1, PIK3R2, PITX2, PLEKHA7, PLK2, PLP2, PMAIP1, POLE, POLR2D, PPIF, PPM1A, PPM1D, PPP1CA, PRIM2, PRKCG, PROS1, PRPF8, PRSS3, PSD3, PSEN1, PSME2, PTMA, PUS3, PYY, QPCT, RAB33A, RABEP1, RAD1, RAP1GAP, RASA4, RFC4, RFC5, RFX2, RHEB, RLIM, RMND5B, RNH1, RPL7, RPP38, RPS6KA2, RPS6KA3, RRAS2, RUNX1, SACK1D, SETD2, SF3B3, SH2B3, SH3BP5L, SIAH1, SLC11A1, SLC16A3, SLC17A7, SLC23A1, SLC37A4, SLC39A14, SLC44A2, SLC46A3, SPG7, SPINT2, SPTBN1, SQLE, SRRM1, SRSF1, SSBP1, SSTR3, STMN1, STX7, TBC1D8, TBXA2R, TCEA1, TCEA2, TFG, TGFBR2, TGIF1, THAP11, THG1L, TIMP3, TMEFF2, TMEM108, TNFRSF13B, TNFSF10, TOM1L1, TP53BP2, TRAPPC1, TRIB1, TSLP, TUBA1A, TUBB3, TUFM, TYRO3, UBA52, UBE2D3, UBE2L6, USP32, VDAC1, WNT9B, ZBTB43, ZNF148, ZNF202, ZNF277, ZNF395, ZNF532, ZNF655, ZNF770, ZSCAN18, ZSWIM6

Column: ADVS-8-2101458-s013.xlsx-S_Table_8_3_GSE21032-Unnamed_267
Caption: Supporting Table 8.3  Click here for additional data file
Genes (273): ABCF1, ABCG1, ACKR3, ADAM12, ADAM15, ADGRL2, AKR1D1, ALDOC, ALMS1, ANAPC15, ANKRD12, ANKRD46, ANP32A, ANXA11, APOLD1, AQP7, ARHGAP31, ARHGAP39, ARHGDIB, ARHGEF6, ATP10D, ATP11B, ATP2C2, ATP6V0E2, BACE2, BASP1, BEGAIN, BIRC3, BOLL, BRCA1, BSG, BTG2, BUB1, C11orf96, CACNA1B, CALCR, CAMKK1, CAPN5, CASP9, CAT, CCDC85B, CCND1, CCND2, CCNG2, CD55, CD59, CD74, CDC6, CDC7, CELSR1, CEP350, CERS6, CHD9, CHEK1, CIMIP2B, CLDND2, CNMD, COL14A1, CPSF1, CREG1, CSNK1G2, CSTF1, CUX1, CXCL1, CXCL9, CYP4V2, DDIT3, DDX20, DDX5, DDX51, DENND2C, DHRS3, DHRS9, DMRT3, DNAI1, DNAJB5, DRC8, DUSP23, DYNC1H1, EIF3K, EIF4E2, EIF4EBP1, ELAVL2, ELN, ELOB, EPCAM, ERH, ERICH1, ETFA, EXOC1, F11R, FAM171A1, FASLG, FBP1, FBXO3, FYB2, GALR2, GDI2, GET1, GLT8D1, GRIA1, GSKIP, GSPT1, GSTO1, H2AJ, H4C8, HADH, HADHB, HARS2, HASPIN, HMGB2, HMGB3, HMMR, HNMT, HOXA10, HSD17B6, HSPA9, IDO1, IER3, IFNAR1, IGSF9, IKZF3, IL1R1, IL6, INA, INPP1, ITGAE, ITPR3, ITSN1, JAM2, KIF14, KITLG, KLF10, KLHL24, KNDC1, KNSTRN, KRABD4, L2HGDH, LAMA5, LARP4B, LAX1, LEPR, LPIN1, LRP3, LTBP1, MAN1C1, MARCKS, MBOAT2, MIS12, MTUS1, MYBL2, MYD88, NAP1L3, NATD1, NCAPG, NDP, NDUFA9, NDUFB6, NDUFB9, NDUFC1, NEDD4L, NFKB1, NGFR, NHERF1, NINJ1, NME3, NMT1, NOL8, NOTCH4, NUCB2, OASL, OR2T2, OR8J3, P2RX2, PARL, PDCD10, PDGFA, PDPN, PHKA2, PIK3CB, PIK3IP1, PITHD1, PIWIL4, PLA2G4A, PLAAT3, PLCG1, PLGRKT, PLPP2, PNISR, POLD2, PPIF, PPIH, PPIL3, PPP1R1B, PPP2R2C, PRP4K, PSMC3IP, PSMD10, PSTPIP1, PTP4A3, RAB6C, RAB7B, RALGDS, RBPMS, RCAN1, RFLNB, RGS1, RHBDD2, RNF19B, RO60, ROBO1, RORA, RPA1, RPL7A, RPS17, RRAS, RXRA, SARAF, SCIN, SFMBT2, SFRP1, SGF29, SLA2, SLC1A2, SLC23A2, SLC24A5, SLC27A4, SLC35E1, SLC46A1, SLC46A3, SMC4, SMYD2, SOCS2, SP100, SP3, SSTR4, SSX2IP, SUN2, SUSD2, TAP1, TAPBP, TAS1R2, TCEAL9, TCF19, TCF3, TMEM158, TMEM53, TMX1, TNPO2, TOMM40, TOX2, TPD52L1, TPM1, TPST2, TRDMT1, TROAP, TRPM8, TSPAN1, TSPAN3, TSPYL4, TUBB, TUBB2B, UCK2, UGCG, UQCR11, UQCRC1, VEGFA, VEZF1, VGLL4, ZBTB25, ZMAT1, ZNF205, ZNF407

Column: ADVS-8-2101458-s013.xlsx-S_Table_8_3_GSE21032-Unnamed_268
Caption: Supporting Table 8.3  Click here for additional data file
Genes (268): ABCA9, ABCC9, ACACB, ACVR2A, ADAM8, ADAMTS20, ADGRA2, ADGRL2, ADORA2B, AK4, ANGPTL2, AP5M1, APOE, ARFGAP2, ARHGEF11, ARNT2, ASCL1, ATAD5, ATE1, ATIC, BANF1, BAZ2B, BCAT2, BCCIP, BHLHE40, BIRC5, BLNK, BMP8A, C1QBP, C21orf91, C6orf62, CAND2, CASP1, CCDC88A, CCDC92, CCNT1, CD44, CD83, CDC42EP3, CDH11, CDH19, CDK14, CDKN1B, CELSR2, CENPM, CFLAR, CHD8, CKB, CNIH2, COA3, COX8A, CRIPT, CXCL8, CYP19A1, CYP24A1, CYP2E1, CYSLTR2, DAB2, DCXR, DDOST, DDX3Y, DECR1, DEGS2, DHFR, DMD, DNAJB5, DNTTIP2, DOK4, DYNC1H1, DYNLRB1, EBP, EHD2, EIF2B3, EIPR1, ELF4, ENPP1, ENPP2, ENPP6, ESRRG, ESS2, ESYT2, F2R, FAR2, FEN1, FERMT2, FLI1, FMO5, FOXA1, FSCN1, FUT2, GALK2, GCNT3, GDPD3, GJA10, GLG1, GLRX5, GLYR1, GM2A, GNAI3, GOLT1B, GPX8, GRSF1, GSTM5, GTF3A, GULP1, H1-6, H3C10, HDGF, HECW2, HFE, HMGCR, HMMR, HNRNPLL, HNRNPUL1, HSPA13, HSPA4, HSPA6, HVCN1, IFNW1, IL1R1, INTS7, IRF3, JAGN1, KATNBL1, KCNK2, KCNN4, KLF4, KLK3, KRAS, KRCC1, KRT19, LAG3, LIMS1, LMCD1, LRRC15, LRRC3B, LRRC57, MATCAP2, MB, MEIOB, MICALL1, MICALL2, MKRN2, MLLT11, MRPL12, MRPL39, MSANTD3, MX2, MYLK4, MYOM2, NCMAP, NCOA2, NET1, NKX3-1, NME3, NMT1, NQO2, NSUN5, NUDT16, NUP85, ODC1, OLAH, OLFM4, OR2T5, OR5B12, PAPPA, PCBP2, PCDHB15, PCNX1, PDGFB, PDK1, PDK4, PDLIM7, PEG3, PHF2, PIK3CB, PIK3CD, PKIA, PLCG2, PLD3, PLP1, PLP2, PLXNC1, PPBP, PPIF, PRDM14, PSMD4, PTPRE, PTS, RAB3IP, RAD23B, RALYL, RARG, RB1CC1, RGL1, RGS2, RHOV, RNF135, RPA2, RPGR, RPL8, RPS6KA2, RXRA, S100A10, S100PBP, S1PR4, SAC3D1, SDR39U1, SELENOP, SERAC1, SERTAD3, SH3BGRL3, SKP2, SLC24A3, SLC25A11, SLC25A44, SLC2A8, SLC38A1, SLPI, SMURF1, SNAP29, SNTB2, SOX12, SPIC, SRD5A1, SRP72, SSTR5, STRAP, STRN3, SYNE3, TAP1, TBC1D13, TBC1D3B, TENT5C, TFAP4, TFF2, THADA, THBS1, THEMIS2, TK2, TMEM33, TOR1AIP2, TP53, TPK1, TPM1, TSNAX, TTK, TULP4, TXNDC9, UMPS, USP49, VASN, VEGFB, VEPH1, VTCN1, XAF1, YAP1, YWHAE, ZBED1, ZC3HAV1, ZDHHC21, ZMAT5, ZNF101, ZNF208, ZNF410, ZNF415, ZNF787, ZRANB3

Column: ADVS-8-2101458-s013.xlsx-S_Table_8_3_GSE21032-Unnamed_269
Caption: Supporting Table 8.3  Click here for additional data file
Genes (265): ABCA12, ABCC1, ABHD2, ACSL5, ACVR1B, ADAMTSL4, ADARB2, ADCY9, ADGRE2, AFF1, AHSA1, AIRIM, ALOX12, APH1A, ARID5B, ARL4A, ATP6V0E1, B2M, BACH1, BCAM, BCHE, BEND7, BEX1, BPNT2, BRS3, BTBD3, C5orf15, CA12, CALCRL, CAMK2D, CASP10, CCDC141, CCHCR1, CCL22, CCNA2, CCNL1, CCR1, CDK5RAP2, CDYL, CEBPD, CELF1, CFTR, CHD7, CHRNA2, CKLF, CKS1B, CLK1, COMMD3, COMMD6, COQ2, CROT, CS, CT55, CTIF, CTNNBL1, CTNND2, CTSA, CTSW, CXXC5, CYP24A1, CYP26A1, DCAF8, DCLK2, DHFR, DHODH, DHRS7, DIAPH3, DISC1, DLX4, DNASE1L3, DNTT, DUSP28, DUSP7, EBF4, ENTPD4, EPB41L5, EPS15L1, F13B, F5, FAS, FBP1, FBRS, FBXO17, FCER1G, FGF23, FIBIN, FIGNL1, FNBP1L, FTSJ3, FYN, G3BP1, GABBR2, GADD45G, GATD3, GGCT, GLRB, GNPDA1, GOLGA8A, GPR17, GSDMD, GSPT2, GULP1, H1-2, HIF1A, HMGXB4, HNRNPC, HOXB6, HP, HPGD, HSPA2, IFITM1, IFT46, IL12A, IPO4, ITPRID2, IVNS1ABP, KANK4, KCNAB2, KDM6B, KIF13B, KIZ, KLKB1, KLRG2, KREMEN1, KRT5, KRT7, LAPTM4A, LCP2, LHFPL6, LIG1, LIMK2, LRP8, LTB4R, LY75, LYAR, MAP3K19, MAPK12, MAT2A, MBNL3, MCM8, MED22, MELK, MEOX2, MERTK, METTL1, MGST3, MICAL2, MPZL1, MRPS15, MTIF2, MTMR9, MYO1F, MZF1, NDC80, NDRG1, NDUFB10, NECTIN2, NELFE, NFYB, NGRN, NOP56, NSUN2, NTF4, NUP155, NUP37, NUPR1, NUSAP1, OR56A3, OR5K2, OSBPL8, P2RY13, PDE6B, PDK4, PDXK, PGRMC1, PHLPP1, PIK3CG, PLCL1, PML, PNISR, POSTN, POU4F2, PPBP, PPL, PRKCD, PRL, PRPF3, PRRG2, PSMA2, PSMD7, PSME2, PTAFR, PUDP, PXYLP1, RAB11FIP5, RAC2, RAD51AP1, RBBP4, RBM5, REEP3, RGP1, RNFT2, RPA3, RPL9, RPRML, RRAS2, RRBP1, SAMD11, SCCPDH, SCD, SEL1L, SERPING1, SFPQ, SKOR1, SLC12A2, SLC12A5, SLC25A23, SLC44A2, SLC44A4, SLPI, SNAI3, SNED1, SOCS1, SOCS6, SRPK3, SS18, SSBP2, ST18, STEAP3, TACC3, TAF10, TAF4, TAOK3, TCF12, TGFB2, TIGAR, TM6SF1, TMED5, TMEM14A, TMEM254, TNPO1, TNS3, TP53INP2, TRIM11, TRIR, TROAP, TRPM6, TSC22D1, TSTD2, TTC1, TTF1, TYMP, ULK1, UMPS, UNC13D, VAMP8, VAPA, VPS37B, WDR20, YIPF6, YRDC, ZFHX3, ZFP82, ZNF165, ZNF213
